Paper: PMC13696220
Source: Rummagene, which extracts columns of genes from supplementary tables. Genes are given as human symbols even where the study used another organism, and not in the table's order.

Column: mmc1.xls-Assays-Target
Genes (27): ABCA1, AKT1, AR, CASTOR1, CHAC1, EIF3K, ESR1, FABP4, GAPDH, GPX1, GPX4, IGF1, MSTN, MYOD1, RPS15A, RPS6KB1, RPS9, RXRA, RXRG, SELENOK, SELENOW, SLC23A2, SLC38A2, SLC38A9, SLC7A2, SOD2, VDR
